Paper: PMC11910579
Gene lists read by software from the paper's tables and supplementary files (Rummagene). Names were converted to human gene symbols, whatever the organism studied; row order is not kept.

Column: 41598_2025_Article_92983.nxml-Table_9-F
Genes (5): ATP5PF, F2, F3, F5, F7

Column: 41598_2025_Article_92983.nxml-Table_10-F
Genes (5): F10, F11, F12, F8, F9
